Source: Rummagene, which extracts columns of genes from supplementary tables. Genes are given as human symbols even where the study used another organism, and not in the table's order.

Genes (31): AKT2, ARAF, ABL1, AXL, ASXL1, BCL2, AMER1, ARFRP1, ATRX, ATM, ALK, BCORL1, AKT3, ATR, BARD1, AKT1, AR, ACVR1B, AURKB, AURKA, ARID1A, BCL6, AXIN1, BCL2L1, BAP1, BRAF, BCR, APC, BCOR, BCL2L2, ALOX12B
Column: mmc3.docx-0-Foundation_Medicine_FoundationOne_324_Gene_Panel
Caption: Supplemental Table S3

Genes (30): CD22, CALR, CARD11, BTG1, CDK4, CCND2, BRAF, CD79A, CCNE1, BRCA2, BTK, CD79B, CCND3, CD274, BRCA1, CDK8, EGFR, CDH1, CBFB, CDK12, BTG2, CD70, CDC73, CCND1, CBL, BRD4, CDK6, CD74, BRIP1, CASP8
Column: mmc3.docx-0-Foundation_Medicine_FoundationOne_324_Gene_Panel_1
Caption: Supplemental Table S3

Genes (33): CIC, CUL4A, DDR2, CXCR4, CDKN1A, CDKN2A, ETV5, EED, DAXX, CDKN2C, CRKL, CTNNB1, DOT1L, ETV6, EP300, CUL3, DNMT3A, ETV4, DDR1, EWSR1, CREBBP, CYP17A1, CTCF, EGFR, CSF1R, CDKN1B, CTNNA1, CHEK2, CDKN2B, CSF3R, CHEK1, DIS3, CEBPA
Column: mmc3.docx-0-Foundation_Medicine_FoundationOne_324_Gene_Panel_2
Caption: Supplemental Table S3

Genes (30): EZH2, EPHB4, FGF3, FGF10, ERG, ERBB3, FAS, TENT5C, FANCA, ERCC4, ERRFI1, FBXW7, ESR1, EPHB1, FGF14, ERBB4, FANCL, FGF4, FGFR1, FGF6, EPHA3, EZR, FGF23, FGF12, ERBB2, FANCG, FGFR3, FGF19, FGFR2, FANCC
Column: mmc3.docx-0-Foundation_Medicine_FoundationOne_324_Gene_Panel_3
Caption: Supplemental Table S3

Genes (33): IDH2, IDH1, H3-3A, IKBKE, FUBP1, ID3, GRM3, HNF1A, HRAS, GNA11, MYB, FLT3, IGF1R, FGFR4, FLT1, GATA4, GSK3B, GNA13, GATA6, HDAC1, GNAQ, GATA3, FLCN, MSH2, KIT, FOXL2, GABRA6, FH, HGF, GID4, KMT2A, GNAS, HSD3B1
Column: mmc3.docx-0-Foundation_Medicine_FoundationOne_324_Gene_Panel_4
Caption: Supplemental Table S3

Genes (33): JUN, KIT, MAP2K4, IRF2, MYC, KDM5A, KDR, LYN, JAK2, NTRK1, IRS2, KEL, KDM6A, KLHL6, MAP3K1, KMT2A, KDM5C, MAP2K2, IKZF1, INPP4B, MAP3K13, KRAS, MAPK1, IRF4, JAK3, KMT2D, MAF, NTRK2, LTK, JAK1, KEAP1, NOTCH2, MAP2K1
Column: mmc3.docx-0-Foundation_Medicine_FoundationOne_324_Gene_Panel_5
Caption: Supplemental Table S3

Genes (33): MYCN, MSH3, RARA, MYCL, MSH2, MEN1, MTOR, MDM2, NF2, NFE2L2, NBN, MITF, MRE11, MUTYH, MKNK1, MLH1, NFKBIA, MEF2B, MST1R, MYC, MET, RAF1, MSH6, NUTM1, PDGFRA, MYD88, MPL, NF1, MCL1, MED12, MTAP, MERTK, MDM4
Column: mmc3.docx-0-Foundation_Medicine_FoundationOne_324_Gene_Panel_6
Caption: Supplemental Table S3

Genes (33): PBRM1, NPM1, NOTCH2, SDC4, NOTCH1, PARP2, NT5C2, NTRK3, P2RY8, PARP3, RET, PDCD1LG2, NTRK1, PDGFRB, NRAS, PAX5, RSPO2, PIK3R1, PALB2, NTRK2, PDGFRA, PRKN, PARP1, NKX2-1, PDK1, NOTCH3, PIK3CB, PDCD1, PIK3C2B, PIK3CA, PIK3C2G, PIM1, ROS1
Column: mmc3.docx-0-Foundation_Medicine_FoundationOne_324_Gene_Panel_7
Caption: Supplemental Table S3

Genes (32): RAC1, PTPRO, PTCH1, RAD51D, RAD51B, RARA, PRKAR1A, RAD51, PTEN, REL, RAD21, RB1, PPARG, RBM10, TERT, PRKCI, PPP2R2A, POLE, PTPN11, SLC34A2, RICTOR, QKI, RAF1, RAD54L, TMPRSS2, RAD51C, RAD52, PMS2, PPP2R1A, RET, PRDM1, POLD1
Column: mmc3.docx-0-Foundation_Medicine_FoundationOne_324_Gene_Panel_8
Caption: Supplemental Table S3

Genes (29): STAT3, SMAD4, SETD2, STK11, SDHA, SDHC, TBX3, SMARCB1, SMARCA4, SF3B1, STAG2, SPEN, SOCS1, SRC, TEK, ROS1, RPTOR, SGK1, SNCAIP, RNF43, SPOP, SOX9, SMO, SDHD, SOX2, SMAD2, SDHB, SYK, SUFU
Column: mmc3.docx-0-Foundation_Medicine_FoundationOne_324_Gene_Panel_9
Caption: Supplemental Table S3

Genes (19): TIPARP, U2AF1, NSD2, TSC2, TP53, TNFRSF14, XRCC2, VEGFA, XPO1, TET2, TNFAIP3, TSC1, WT1, TYRO3, ZNF217, VHL, ZNF703, NSD3, TGFBR2
Column: mmc3.docx-0-Foundation_Medicine_FoundationOne_324_Gene_Panel_10
Caption: Supplemental Table S3

Genes (33): NTRK1, MDM2, CTNNB1, MYC, MYD88, MED12, TP53, FGFR2, MYCN, CCND3, AXL, CDK4, KIT, TMPRSS2, CCND2, CD274, BRCA2, MET, FBXW7, ERBB2, DNMT3A, MSH2, TERT, KDR, CCNE1, PDGFRB, KRAS, CCND1, ETV6, PALB2, PIK3CB, EGFR, APC
Column: mmc4.docx-0-Gene
Caption: Supplemental Table S4

Genes (47): ARAF, AXL, BCOR, ABL2, BCL6, BCL2L2, BAP1, BRAF, ALOX12B, ABL1, BMPR1A, ARID5B, BRCA1, AXIN1, ATM, AXIN2, ACVR1B, B2M, ACVR1, APC, BCL2, ASXL2, ATR, AMER1, BLM, AURKA, ARID1A, ASXL1, ARFRP1, AURKB, BARD1, AKT3, BIRC2, BRCA2, ARID2, BCL2L1, ADORA2A, ALK, BCORL1, BCR, ARID1B, ATRX, AR, BCL2L11, BBC3, AKT2, AKT1
Column: mmc2.docx-0-PGDx_elio_tissue_complete_505_Gene_Panel
Caption: Supplemental Table S2

Genes (47): CDKN2A, BTG2, CD274, CDKN2C, CD276, CSF1R, BRIP1, CSF1, CSF2, BRCA2, BUB1B, CBFB, CDK8, CBL, CASP8, CALR, CD70, CHEK1, CDH1, CDKN1A, EGFR, CD22, CD79A, CIC, CHD2, CARD11, CCND1, CCNE1, CEBPA, CCND3, CDKN2B, BTG1, CDC73, CCND2, BRD4, BRCA1, BTK, CDK12, CDK4, CHEK2, CHD4, CRKL, CDK6, CDKN1B, CREBBP, CDKN1C, CD79B
Column: mmc2.docx-0-PGDx_elio_tissue_complete_505_Gene_Panel_1
Caption: Supplemental Table S2

Genes (52): CCNE1, DCUN1D1, DICER1, CD274, DNMT3B, ERCC3, EPHA5, DDB2, CSF3, EPHA7, CTNNB1, CUL3, DDR1, ERBB3, ERBB4, EPHA3, ERCC4, DOT1L, ETV4, ERCC6, DAXX, E2F3, EGFL7, ETV6, CTLA4, DNMT1, CXCR2, EPAS1, EPHB1, EPHA2, ERCC2, EPHB4, CXCR4, DIS3, EIF1AX, CUL4A, ERBB2, EP300, EED, CDK4, EWSR1, DNMT3A, ERCC5, EGFR, ERCC1, EPCAM, DDR2, CYLD, CYP17A1, CSF3R, CTNNA1, CTCF
Column: mmc2.docx-0-PGDx_elio_tissue_complete_505_Gene_Panel_2
Caption: Supplemental Table S2

Genes (48): ERBB2, FBXW7, FGF14, FANCG, FLT1, FANCB, FANCF, FLT4, EGFR, FGFR4, FANCC, EXT1, ETV4, FANCA, EXT2, FGF4, FANCM, ESR1, FGFR2, FGF23, FGF6, ERRFI1, FGF19, FH, FANCI, FOXL2, ERG, TENT5C, EWSR1, FAS, ABRAXAS1, FANCL, ETV6, FANCD2, ERCC8, FGFR3, FGF3, EZH2, FLCN, ETV5, FAT1, FGF12, FGF10, FOXA1, ETV1, FLT3, FANCE, FGFR1
Column: mmc2.docx-0-PGDx_elio_tissue_complete_505_Gene_Panel_3
Caption: Supplemental Table S2

Genes (52): IFNGR1, ICOSLG, GATA4, IDH2, GATA1, HSP90AB1, GPC3, GLI1, IGF2, IKBKE, HDAC6, IGF1R, H2BC5, GRM3, FGFR2, GNA13, IGF1, FGFR3, NTRK1, ID3, H1-2, GNAQ, HGF, H3-3B, GSK3B, H3-5, HSD3B1, GNAS, FRS2, IGF2R, MYC, FOXP1, GRIN2A, GATA2, FUBP1, FGFR4, GREM1, GATA6, GNA11, H3-3A, GID4, H3C2, HNF1A, HDAC2, IDH1, HSP90AA1, NTRK2, HDAC1, GABRA6, ADGRA2, HRAS, GATA3
Column: mmc2.docx-0-PGDx_elio_tissue_complete_505_Gene_Panel_4
Caption: Supplemental Table S2

Genes (50): IRF2, MAP2K1, LZTR1, MAP2K2, KEL, IL7R, KDM6A, IRS2, MAGI2, KDR, KDM5A, MAML1, KLF4, MAP3K1, KMT2D, NTRK3, KAT6A, MAX, INHBA, MAP3K13, PDGFRA, LTK, IRF4, PAX8, KLHL6, INPP4A, KMT2C, MDM2, JAK1, LATS1, JAK3, MAP2K4, LRP1B, JUN, JAK2, KRAS, MAF, LMO1, INPP4B, IL10, KIT, MAPK1, LATS2, LYN, KDM5C, IKZF1, KMT2A, KEAP1, IRS1, INSR
Column: mmc2.docx-0-PGDx_elio_tissue_complete_505_Gene_Panel_5
Caption: Supplemental Table S2

Genes (49): MERTK, RAF1, MYCL, MKNK1, NRAS, MYD88, MEN1, MSH2, NCOA3, MLH3, MDC1, MET, NSD1, MRE11, RET, NKX2-1, NF2, NOTCH3, MSH6, MCL1, MDM2, NF1, MYOD1, MTAP, MPL, NT5C2, MYC, NOTCH2, NKX3-1, NTRK1, MITF, MSH3, NPM1, NOTCH4, MED12, NBN, MYCN, MUTYH, MST1R, NFKBIA, PDGFRB, NOTCH1, MEF2B, MYB, NFE2L2, MDM4, NCOR1, MLH1, MTOR
Column: mmc2.docx-0-PGDx_elio_tissue_complete_505_Gene_Panel_6
Caption: Supplemental Table S2

Genes (50): PIK3CG, PARP3, NUP93, MYC, PDPK1, PMAIP1, PIK3C2G, PMS2, PIK3C3, PAK1, TMPRSS2, NUTM1, POT1, PIK3CB, PIK3R2, PPARG, PHOX2B, NTRK3, PMS1, PDCD1LG2, PIK3R3, PIK3C2B, PDGFRB, PIK3R1, PPP2R1A, PIK3CA, PALB2, PAX5, MYCN, PIK3CD, PRKN, PDK1, PBRM1, PLK2, PAK5, PPP2R2A, POLH, PLCG2, PARP1, POLE, POLD1, ROS1, PDGFRA, NTRK2, PDCD1, PAK3, PARP2, PNRC1, PAX8, PIM1
Column: mmc2.docx-0-PGDx_elio_tissue_complete_505_Gene_Panel_7
Caption: Supplemental Table S2

Genes (49): RAC1, RECQL4, RPA1, RET, PDGFRA, RAD54B, PTEN, RAF1, PRSS8, PREX2, PTPRO, PTPRS, RPS6KA4, PTK2, PTPRD, PRDM1, RAD52, PRKAR1A, RAD50, QKI, RUNX1, PIK3CB, RAD51C, RPTOR, RARA, RAD54L, RASA1, RIT1, RAD51, RBM10, RHOA, ROS1, RAD51B, RICTOR, RAD21, PRKCI, RNF43, PTPN11, PIK3CA, RPS6KB2, COP1, RANBP2, PTPRT, REL, RAD51D, PRSS1, RB1, PTCH1, PRKDC
Column: mmc2.docx-0-PGDx_elio_tissue_complete_505_Gene_Panel_8
Caption: Supplemental Table S2

Genes (46): SHQ1, SRC, STAG2, SLIT2, SMARCD1, RYBP, SF3B1, SOX9, SMARCB1, SYK, SDHAF2, SOCS1, SDHD, TET1, SDHB, SMO, SNCAIP, SUFU, SOX10, SMAD4, SH2D1A, SETD2, SOX17, SMAD2, STK40, SPEN, SUZ12, SGK1, SLX4, PIK3R1, STAT3, TERT, SPOP, TAF1, SMARCA4, RUNX1T1, SMAD3, SDHA, TBX3, SBDS, SPTA1, STK11, TEK, STAT4, SDHC, SOX2
Column: mmc2.docx-0-PGDx_elio_tissue_complete_505_Gene_Panel_9
Caption: Supplemental Table S2

Genes (45): TP53, VEGFA, TNFRSF14, TMPRSS2, U2AF1, VTCN1, TLR4, TRAF7, CCN6, TP53BP1, TYRO3, ZNF217, YES1, XRCC2, TLR9, WEE1, VHL, ZNF703, TLR7, XPA, XIAP, TET2, WAS, TSC1, TP63, TMEM127, TOP2A, TSC2, XPC, NSD2, XRCC3, TSHR, YAP1, TGFBR2, XPO1, TLR8, TNFAIP3, WRN, XRCC1, TOP1, WT1, TGFBR1, TIPARP, NSD3, ZBTB2
Column: mmc2.docx-0-PGDx_elio_tissue_complete_505_Gene_Panel_10
Caption: Supplemental Table S2

Paper: PMC8567158
